Paper: PMC3775241
Gene lists read by software from the paper's tables and supplementary files (Rummagene). Names were converted to human gene symbols, whatever the organism studied; row order is not kept.

Column: nutrients-05-03034.nxml--Abbreviation
Caption: iron availability, (2) inflammatory stimuli, (3) erythropoietic demand, (4) hypoxia, and (5) endocrine signals. **Table 1**  Genes, proteins and receptors involved in the regulation of systemic iron homeostasis and their functionAlk2 = ACVRLAlk3 = BMPR1aActRII a and ActRIIbBMPRIIBMP6BMPR BMPERDMT1Cybrd1FPNGDF15HAMP1, Leap1HFEHO-1HJVIL-6IRP-1 and IRP2SLC11A2Smad 1/5/8Smad 4Smad 6/7STAT3TFR1TFR2TMPRSS6TWSG1
Genes (13): BMP6 GDF15 HFE HJV HMOX1 IL6 SLC11A2 SLC40A1 STAT3 TFR2 TFRC TMPRSS6 TWSG1
